Paper: PMC10063801
Source: Rummagene, which extracts columns of genes from supplementary tables. Genes are given as human symbols even where the study used another organism, and not in the table's order.

Column: fphar-14-1144907.nxml--Target
Caption: generate the core targets for possible involvement of LMQXM in the treatment of ADHD (**Table 5**)  The core targets of LMQXM for ADHDSLC6A4AKT1SLC6A3IL-6CTNNB1FOSTP53TNFESR1MYCSLC6A2NGFMAOACHRNA4MAOBMTORCXCR4DRD2MMP9HTR3ANR3C1CNR1METCHRNA7HTR1AHTR2APPARGNOS3APPCYP3A4SLC18A2ACHEPIK3CAHTR2CDRD1FGFR1IGF2ARCYP2D6JAK2CHRM1GRIA2ADRB2SNCAOPRM1GJA1
Genes (46): SNCA DRD1 IGF2 TNF CHRM1 CNR1 PIK3CA AKT1 NR3C1 MMP9 DRD2 GJA1 SLC6A4 MTOR MET CXCR4 CHRNA4 SLC18A2 HTR1A ADRB2 ACHE JAK2 FOS NOS3 HTR3A MYC ESR1 CHRNA7 MAOB AR TP53 NGF PPARG HTR2A FGFR1 OPRM1 APP HTR2C IL6 MAOA SLC6A2 CTNNB1 SLC6A3 GRIA2 CYP2D6 CYP3A4
